Paper: PMC2650708
Source: Rummagene, which extracts columns of genes from supplementary tables. Genes are given as human symbols even where the study used another organism, and not in the table's order.

Column: 1471-2407-9-52.nxml--Gene_name; 1471-2407-9-52.nxml--Gene_symbol
Caption: to be down regulated 5-fold by CtBP1 in melanoma, whereas c-myc and laminin gamma **2**  Details on genes regulated by CtBP1 associated to melanoma development Genes with TCF/LEF binding sites in their promoter were analyzedAP1S1ATP1B1CLDN11COL1A2ENC1ENPP2FATFSCN1FUSMLL5SLC26A2THBS1TMED4VCAN
Genes (13): VCAN THBS1 COL1A2 ENC1 FUS CLDN11 AP1S1 ATP1B1 SLC26A2 FSCN1 KMT2E ENPP2 TMED4
